Paper: PMC12669671
Source: Rummagene, which extracts columns of genes from supplementary tables. Genes are given as human symbols even where the study used another organism, and not in the table's order.

Column: 41431_2025_1929_MOESM3_ESM.xlsx-Table_S1-Unnamed_7
Genes (266): ACTG1, GJB2, ASL, CYP26C1, SCN8A, KCNJ1, SMAD4, POLG, MMACHC, PLCE1, ARID1A, TMEM70, TCF20, PUF60, NPHP4, PIEZO2, OTOGL, FOXP1, BRIP1, AASS, RYR1, GIPC3, SETD1A, GPAA1, SLC35C1, DIS3L2, CNTNAP1, VRK1, ZBTB20, MTOR, CC2D2A, NR2F2, LAMA1, KMT2D, PKD1, USH1C, SAMD9, COL4A1, CDKN1C, GALNS, ENG, CSPP1, FGFR3, BCS1L, CDK13, RET, CEP290, GNB5, KAT6B, ACY1, NBEA, ATRX, ADSL, FRAS1, COG7, MBTPS2, SMARCC2, SLC25A1, ERF, PCNT, GLDC, COL4A3, HNF1B, KIF14, GAN, DYRK1A, CUL3, ALDH3A2, TPO, MED13L, NSUN2, ZEB2, ASPM, WAS, AGXT, MAP2K1, MNX1, FREM2, SMARCB1, LMX1B, ORC1, GREB1L, FANCG, LRP4, RAB23, CTNNB1, FIG4, IQCB1, TBX6, PAH, COG1, BRCA2, GATA3, SIX5, KIT, HSPG2, LIPT1, TBL1XR1, RARB, CARS2, RAD50, BRWD3, OFD1, DVL3, VPS33B, MSTO1, MYO15A, HUWE1, DDX3X, NDUFV1, EFTUD2, C2CD3, KMT2A, TBCD, CBL, CC2D1A, TTN, SERPINF1, NFKBIA, GLB1, PKHD1, DTNA, CD151, TRAF7, WNT7A, MPDZ, PTCH1, ZNF462, MATR3, MID1, NSD1, EHMT1, DSTYK, UBA1, MYPN, TCTN1, PCLO, SCN1A, COL11A2, PIK3CA, USP9X, SH2B1, ESCO2, PHIP, GNAI1, ACTB, ATF6, PORCN, ASXL1, ZIC3, CFH, ABCD1, DCPS, FAT4, KBTBD13, BBS10, CDH15, JAG1, KMT5B, TFAP2A, ARFGEF2, ANKRD11, MED12, ITGA3, LAMA4, SALL1, IGSF1, ZMIZ1, ADAT3, NIPBL, DHX30, PKD1L1, EVC, HSD17B4, FANCI, ERBB3, TMEM126B, FANCA, TCIRG1, SHOC2, VARS2, EPG5, CBS, SRD5A3, CDKL5, SON, WDPCP, MKKS, L1CAM, NGLY1, TECTA, CPA6, TJP2, WDR73, SF3B4, CTC1, ALDH4A1, HRAS, DHCR7, IFT54, SMAD6, CTNS, TRIM8, PHOX2B, GMPPB, PACS1, SETD5, CTDP1, KDM5B, ABCG5, CTU2, GPC4, PNPT1, SPECC1L, FANCC, PTPN11, DPYD, PAPSS2, DNAJC12, BBS2, TNRC18, NOTCH1, ASCC1, FREM1, RBBP8, HBB, NPHS2, RYR2, GLI2, KMT2C, FANCD2, BBS4, ASXL3, LOXHD1, TNXB, CABP2, TRAPPC9, COG4, SMC1A, ADNP, LRP2, POMT1, NPHP3, NUBPL, AMMECR1, CENPF, ARHGEF6, KRAS, RIC1, POGZ, USH2A, INSR, FLG, PIGQ, NPC2, TG, BBS1, RECQL4, MECP2, RPS19, TP53, CREBBP, BRPF1, DCX, EP300, ACE

Column: 41431_2025_1929_MOESM4_ESM.xlsx-all-Table_S2_Known_CAKUT_genes_used_to_train_the_machine_learning_algorithm
Genes (117): TSHZ3, GREM1, COL4A1, HOXA13, MYOCD, STRA6, CRKL, DHCR7, EXOC3L2, FREM2, DLG3, FANCB, MUC1, FGFR2, DCHS1, BSND, CEP55, BNC2, ANOS1, GRIP1, HNF1B, WNT4, FOXC2, AGTR1, GATA3, TBC1D1, CDC5L, ACTA2, JAG1, PBX1, OCRL, SPRY1, LRIG2, HOXA4, ACE, ROR2, TNXB, HOXA11, SON, TBX18, FOXC1, SALL4, NIPBL, SLIT2, GLI2, SOX17, CCNQ, ROBO1, ISL1, PLVAP, ITGA8, LIFR, VIPAS39, CHD1L, RPGRIP1L, NEK8, FOXD2, GREB1L, KDM6A, CHD7, AGT, VPS33B, KYNU, DSTYK, NADSYN1, UPK3A, SIX1, WNT5A, WT1, GLI3, BICC1, HAAO, EYA1, NPHP3, FAT4, FGF20, SHH, NRIP1, FRAS1, SOX11, GPC3, SALL1, ACTG2, ZMYM2, TBX6, SMARCA4, BMP7, GDNF, HCN3, TFAP2A, PUF60, CHRM3, KMT2D, DACT1, KIT, LRP4, ROBO2, CTU2, VWA2, UMOD, REN, BMP4, HPSE2, WBP11, RET, NOTCH2, PAX2, RRM2B, ZIC3, SIX2, MYH11, FREM1, CHRNA3, SIX5, CENPF, HS2ST1, GFRA1
